Paper: PMC10294694
Gene lists read by software from the paper's tables and supplementary files (Rummagene). Names were converted to human gene symbols, whatever the organism studied; row order is not kept.

Column: mbio.00447-23-s0003.docx-0-Gene
Genes (19): CD274, S100A9, CD80, S100A8, CD276, VSIR, VTCN1, LGALS9, ICOSLG, CCL5, NOS2, MMP3, CCL2, CD86, CXCL10, CCL3, CCL4, CSF1, IL10
